Source: Rummagene, which extracts columns of genes from supplementary tables. Genes are given as human symbols even where the study used another organism, and not in the table's order.

Genes (6): RPS12, RPS17, RPS2, RPS26, RPS3, RPS4X
Column: NIHPP2020.10.06.327445-supplement-1.pdf-2-Unnamed_4; nihpp-2020.10.06.327445.pdf-10-Unnamed_4
Caption: resulted in negligible mapping to the SARS-CoV-2 genome before or after pulldown, as expected (**Figure S1A**)

Genes (11): EIF2S1, EIF2S3, EIF3B, EIF3F, EIF3I, EIF4A1, EIF4A3, RPL13, RPL15, RPL24, RPL8
Column: NIHPP2020.10.06.327445-supplement-1.pdf-2-Unnamed_7; nihpp-2020.10.06.327445.pdf-10-Unnamed_7
Caption: resulted in negligible mapping to the SARS-CoV-2 genome before or after pulldown, as expected (**Figure S1A**)

Genes (21): EIF1AX, EIF2A, EIF2S2, EIF2S3, EIF3E, EIF3G, EIF3H, EIF3J, EIF3K, EIF3L, EIF3M, EIF4A1, EIF4A2, EIF4A3, EIF4E, EIF4ENIF1, EIF4G2, EIF4G3, EIF5, EIF5A, EIF5B
Column: NIHPP2020.10.06.327445-supplement-1.pdf-5-EIF4E2; nihpp-2020.10.06.327445.pdf-13-EIF4E2
Caption: resulted in negligible mapping to the SARS-CoV-2 genome before or after pulldown, as expected (**Figure S1A**)

Genes (1165): A1CF, AARS1, AASS, ABAT, ABCF1, ABHD10, ACAD10, ACAT2, ACBD3, ACIN1, ACLY, ACP1, ACSL4, ACTA1, ACTG1, ACTN1, ACTN3, ACTN4, ACTR1A, ACTR2, ACTR3, ADAR, ADH5, ADRM1, ADSL, ADSS2, AGL, AGO1, AGR2, AHCY, AHSA1, AHSG, AIMP1, AIMP2, AIP, AK1, AK3, AKAP8L, AKR1A1, AKR7A2, ALAS1, ALB, ALDH1A1, ALDH1A3, ALDH3A2, ALDH7A1, ALDH9A1, ALDOA, ALDOC, ALKBH1, ALKBH5, ALYREF, ANKS1B, ANP32E, ANXA1, ANXA11, ANXA2, ANXA3, ANXA4, ANXA5, ANXA7, AP1G1, AP1M1, AP3M1, APEX1, APMAP, APOBEC3B, APOE, APRT, AQR, ARCN1, ARF3, ARF4, ARG1, ARHGAP5, ARHGDIA, ARIH2, ARL1, ARPC2, ARPC4, ASCC2, ASS1, ATG3, ATIC, ATP2A1, ATP2A2, ATP5F1C, ATP5PB, ATP5PD, ATP6V1E1, ATPAF2, ATXN10, ATXN2L, BAG4, BCAM, BCAP31, BCAS2, BCAT2, BCCIP, BCKDHB, BCLAF1, BIN1, BKGD, BLMH, BLVRB, BPHL, BPNT1, BUB3, BZW1, BZW2, C1QBP, CA3, CACYBP, CALM3, CALML3, CALU, CAMK2D, CAND1, CANX, CAP1, CAPRIN1, CAPZA1, CAPZA2, CAPZB, CASP14, CAT, CBR1, CBR4, CCAR2, CCDC47, CCS, CCT2, CCT3, CCT4, CCT5, CCT6A, CCT7, CDC37, CDC40, CDC42, CDK1, CDK11A, CDK18, CDK5RAP1, CDSN, CDV3, CELF1, CEP290, CEP41, CFL1, CHCHD2, CHD1L, CHD2, CHMP2A, CHMP4A, CHMP4B, CHORDC1, CHTOP, CIRBP, CKAP4, CKB, CKM, CKMT2, CLIC1, CLTC, CMPK1, CNBP, CNDP2, CNN2, CNN3, CNOT1, CNOT11, CNOT2, COASY, COPA, COPB2, COPE, COPG1, COPZ1, COQ5, COQ8A, CORO1B, CORO1C, COX5A, CPA4, CPNE1, CPNE3, CPOX, CPSF1, CPSF2, CPSF4, CPSF6, CPSF7, CRAT, CRKL, CRNKL1, CSDE1, CSE1L, CSK, CSNK2A1, CSRP1, CSRP2, CSTA, CSTF1, CSTF2, CSTF3, CTBP1, CTSD, CUL3, CYB5B, DAD1, DARS1, DAZAP1, DBI, DBN1, DCD, DCPH1, DCTN2, DCXR, DDI2, DDOST, DDRGK1, DDX1, DDX17, DDX18, DDX19A, DDX21, DDX23, DDX39A, DDX39B, DDX3X, DDX47, DDX5, DDX50, DDX6, DERA, DERL2, DERPC, DFFA, DHCR24, DHCR7, DHX15, DHX38, DHX9, DIABLO, DIS3, DLST, DMD, DNAJA1, DNAJA2, DNAJB1, DNAJC7, DNAJC8, DNAJC9, DNLZ, DNM2, DPYSL2, DRG1, DSC1, DSC3, DSG1, DSTN, DTD1, DTYMK, DUSP3, DUT, DYNC1H1, DYNLL1, EBP, ECHDC3, EDF1, EEF1A1, EEF1A2, EEF1B2, EEF1D, EEF1E1, EEF1G, EEF2, EFTUD2, EIF1AX, EIF2A, EIF2S1, EIF2S3, EIF3A, EIF3B, EIF3C, EIF3E, EIF3F, EIF3G, EIF3H, EIF3I, EIF3J, EIF3L, EIF3M, EIF4A1, EIF4A2, EIF4A3, EIF4B, EIF4G1, EIF4G3, EIF4H, EIF5, EIF5A, EIF5B, EIF6, ELAVL1, ELMOD2, ELP1, ENO1, ENO3, EPPK1, EPRS1, ERH, ERMP1, ERP29, ERP44, ESYT1, ETF1, EWSR1, EXOSC6, EXOSC7, EZR, FABP1, FABP5, FAHD2A, FAM120A, FAM50A, FARS2, FARSB, FASN, FDFT1, FDPS, FEN1, FGG, FIP1L1, FKBP11, FKBP1A, FKBP3, FKBP4, FLNA, FLNC, FMC1, FMR1, FSCN1, FUBP1, FUBP3, FUS, FXN, FXR1, FXR2, G3BP1, G3BP2, GAMT, GANAB, GART, GATB, GATD3, GBP1, GCLM, GCN1, GDI2, GEMIN5, GFPT1, GIGYF2, GIPC1, GLRX3, GLRX5, GLUD2, GLUL, GMPS, GNB1, GNB2, GOLPH3, GORASP2, GOT1, GPD1, GPI, GPKOW, GRPEL1, GSDMA, GSK3B, GSPT1, GSR, GSS, GSTO1, GSTP1, GTF2I, H1-4, H3C15, HACD3, HADH, HAGH, HARS2, HAT1, HBB, HBS1L, HDAC1, HDGF, HDHD3, HDLBP, HECTD1, HELZ, HGD, HIBCH, HMGB1, HMGB2, HMGCS1, HMGCS2, HMGN1, HNRNPA0, HNRNPA1, HNRNPA2B1, HNRNPA3, HNRNPAB, HNRNPC, HNRNPD, HNRNPDL, HNRNPF, HNRNPH1, HNRNPH2, HNRNPH3, HNRNPK, HNRNPL, HNRNPLL, HNRNPM, HNRNPR, HNRNPU, HNRNPUL1, HNRNPUL2, HSD17B10, HSD17B4, HSP90AA1, HSP90AB1, HSP90B1, HSPA1B, HSPA4, HSPA5, HSPA8, HSPB1, HSPBP1, HSPH1, HTATIP2, HUNK, IARS1, IDH1, IDH3B, IDH3G, IDI1, IGBP1, IGF2BP1, IGF2BP2, IGF2BP3, IL36G, ILF2, ILF3, IMMT, IMPA2, IMPDH2, IPO9, ISCA1, ISOC1, ISOC2, IST1, JAGN1, JPT2, KHDRBS1, KHSRP, KIAA1210, KIF13B, KIF1B, KIF21A, KIF2A, KIF2C, KIF5B, KLC1, KLHL17, KLHL41, KPNA2, KPNA4, KPNB1, KRT13, KRT18, KRT25, KRT4, KRT6A, KRT76, KRT78, KRT8, LARP1, LARP4, LARP4B, LARS1, LASP1, LDHA, LDHB, LDHC, LETM1, LGALS3, LGALS7, LIAS, LIG3, LIN28B, LMAN2, LMNA, LMNB1, LPP, LRRC59, LSG1, LSM12, LSM14A, LSM14B, LUC7L, LUC7L2, LYPLA2, MACROD1, MAGEB2, MAGOHB, MAP2K2, MAP4, MAPK1, MAPRE1, MARS1, MARS2, MAT2A, MATR3, MBNL1, MCM2, MCM3, MCM4, MCM5, MCM6, MCM7, MDH1, MDN1, ME2, METAP1, METAP2, METTL15, MGST1, MID1IP1, MIF, MIPEP, MKI67, MLEC, MLF2, MMAB, MOCOS, MOV10, MRM2, MRPL1, MRPL11, MRPL12, MRPL24, MRPL37, MRPL38, MRPL39, MRPS26, MRPS30, MRPS9, MRTO4, MSH6, MSI1, MSI2, MSN, MT-CO2, MTHFD1, MTIF2, MTOR, MTREX, MTTP, MVD, MVK, MYBPC2, MYH1, MYH10, MYH14, MYH2, MYH7, MYL1, MYL3, MYOM1, MYOM2, MYOZ1, MYRFL, NAA15, NACA, NAGS, NAMPT, NANS, NAP1L1, NAP1L4, NAPA, NAPG, NARS1, NCBP1, NCOA5, NDUFA12, NDUFA5, NDUFA6, NDUFAF3, NDUFS2, NDUFS8, NDUFV2, NES, NFXL1, NHERF1, NIPSNAP2, NLE1, NLN, NME2, NME6, NMT1, NOMO1, NONO, NOVA1, NPEPPS, NPM1, NQO1, NSFL1C, NSUN4, NT5C3A, NUCLEOLIN, NUDC, NUDT21, NUDT5, NUFIP2, NUP43, NXF1, OCLN, OGFR, OLA1, OSTC, OTUB1, OXSM, P4HB, PA2G4, PABPC1, PABPC4, PABPN1, PAFAH1B3, PAICS, PAIP1, PAPOLA, PAPSS1, PARK7, PARP1, PCBP1, PCBP2, PCBP3, PCMT1, PCNA, PCYT2, PDCD6, PDCD6IP, PDE4A, PDIA4, PDIA6, PDLIM1, PEBP1, PELO, PFKM, PFN1, PGAM1, PGAM2, PGD, PGK1, PGM1, PGM2, PGRMC1, PHB1, PHB2, PHGDH, PHPT1, PIN4, PIP, PITRM1, PKM, PKN2, PKP1, PKP2, PLIN2, PLIN3, PLRG1, PNN, PNO1, PNP, POF1B, POLDIP3, POLR2B, PON2, POR, PPA1, PPIA, PPIB, PPID, PPP1CA, PPP1CB, PPP1CC, PPP1R7, PPP2CA, PPP4C, PPP6C, PQBP1, PRDX1, PRDX2, PRDX4, PRDX5, PRDX6, PREP, PRKACB, PRKAR1A, PRKAR2A, PRKCSH, PRKDC, PRKRA, PRMT1, PRP4K, PRPF19, PRPF38A, PRPF8, PRPS1, PRRC2A, PRSS3, PRXL2A, PSAT1, PSMA1, PSMA3, PSMA4, PSMA6, PSMA7, PSMB1, PSMB2, PSMB3, PSMB5, PSMC1, PSMC2, PSMC3, PSMC4, PSMC5, PSMC6, PSMD11, PSMD12, PSMD13, PSMD14, PSMD2, PSMD3, PSMD4, PSMD5, PSMD6, PSMD7, PSME1, PSME3, PSMG1, PSPC1, PSPH, PTBP1, PTBP3, PTGES2, PTGES3, PTGR1, PTPN1, PUF60, PUM1, PUM2, PURA, PURB, PUS1, PVALB, PYCR2, PYGL, PYGM, PYM1, QARS1, QDPR, QKI, QRSL1, RAB10, RAB11A, RAB14, RAB1A, RAB1B, RAB2A, RAB5A, RAB5B, RAB5C, RAB6A, RAB6D, RAB7A, RAB8A, RACK1, RAD23B, RALY, RAN, RANBP1, RANGAP1, RARS1, RARS2, RAVER1, RBBP4, RBBP7, RBFOX2, RBM12, RBM12B, RBM14, RBM22, RBM26, RBM3, RBM39, RBM4, RBM45, RBM47, RBM4B, RBM8A, RBMS1, RBMS2, RBMX, RBMXL1, RBPMS2, RCC1, RCN2, RDH11, REEP6, RHOA, RHOC, RIPOR1, RNH1, RNMT, RNPS1, RPL10, RPL10A, RPL11, RPL12, RPL13, RPL13A, RPL14, RPL15, RPL18, RPL18A, RPL19, RPL21, RPL22, RPL23, RPL23A, RPL24, RPL26, RPL27A, RPL28, RPL29, RPL3, RPL30, RPL34, RPL36A, RPL37A, RPL4, RPL5, RPL6, RPL7, RPL7A, RPL8, RPL9, RPLP0, RPN1, RPN2, RPS10, RPS11, RPS12, RPS13, RPS14, RPS15, RPS16, RPS17, RPS18, RPS19, RPS2, RPS20, RPS23, RPS25, RPS26, RPS27A, RPS28, RPS3, RPS3A, RPS4X, RPS5, RPS6, RPS6KA3, RPS8, RPS9, RPSA, RRBP1, RRM1, RTCA, RTCB, RTN4, RTRAF, RUVBL1, RUVBL2, S100A11, S100P, SAE1, SAFB, SAFB2, SAP18, SAR1A, SARNP, SARS2, SBDS, SCAF8, SCCPDH, SCFD1, SEC22B, SEC24C, SEC61B, SEC63, SELENOO, SEPTIN11, SEPTIN2, SEPTIN6, SEPTIN7, SEPTIN9, SERBP1, SERPINB1, SERPINB6, SERPINH1, SET, SF1, SF3B1, SF3B3, SF3B4, SFN, SFPQ, SFXN1, SH3BGRL3, SHMT1, SIRT3, SLC25A1, SLC25A11, SLC25A13, SLC25A3, SLC25A5, SLC25A6, SLC30A1, SLCO2A1, SLIRP, SLTM, SMARCA4, SMG1, SMG6, SMG8, SMS, SMU1, SND1, SNRNP200, SNRNP70, SNRPA, SNRPA1, SNRPB2, SNRPC, SNRPD1, SNRPD2, SNRPD3, SNRPE, SNRPF, SNRPN, SNU13, SNW1, SNX5, SOAT1, SORD, SPAG17, SPATS2L, SPR, SPTAN1, SPTBN1, SPTLC1, SQSTM1, SRI, SRP14, SRP54, SRP72, SRP9, SRPRB, SRRM2, SRSF1, SRSF10, SRSF11, SRSF2, SRSF3, SRSF5, SRSF6, SRSF7, SRSF9, SSB, SSBP1, SSR3, SSR4, SSRP1, ST13, STAT1, STAU1, STAU2, STIP1, STMN2, STOML2, STRAP, STRBP, STT3A, STT3B, STX7, SUB1, SUGP2, SUGT1, SULT2A1, SULT2B1, SUMO2, SURF4, SYMPK, SYNCRIP, SYNE2, TACO1, TAF15, TAGLN2, TALDO1, TARDBP, TARS1, TARS2, TBCB, TBCE, TCERG1, TCP1, TDRD3, TECR, TERF2IP, TES, TFAM, TGM2, TGM3, THOC2, THRAP3, TIA1, TIAL1, TIPRL, TJP2, TKT, TLN1, TMCO1, TMED10, TMEM109, TMEM33, TMEM40, TMPO, TNNT3, TNPO1, TOMM22, TOMM34, TOMM70, TOP1, TPI1, TPM1, TPM2, TPM3, TPM4, TRA2A, TRA2B, TRAM1, TRIM28, TRIM71, TRIP10, TRMT1, TRMT10C, TRMT112, TRMU, TSLIG3A, TSN, TTN, TUBA1B, TUBA1C, TUBB, TUBB2A, TUBB2B, TUBB3, TUBB4B, TUBB6, TUBB8, TWF1, TXN, TXNDC5, TXNL1, TXNRD1, U2AF1, U2AF2, U2SURP, UBA1, UBA2, UBA5, UBAP2, UBE2D2, UBE2K, UBE2L3, UBE2M, UBE2N, UBE2V1, UBP1, UBXN1, UCHL1, UGDH, UGP2, UHRF1, UMPS, UPF1, UQCRFS1, USO1, USP10, USP5, USP7, VAPA, VARS1, VASP, VAT1, VBP1, VCL, VCP, VDAC1, VDAC2, VDAC3, VIL1, VIM, VIRMA, VPS35, VTA1, WARS1, WBP11, WDR1, WDR12, WDR33, WDR5, XAB2, XPNPEP3, XRCC5, XRCC6, XRN2, YARS1, YBX1, YBX3, YLPM1, YTHDC1, YTHDF1, YTHDF2, YWHAB, YWHAE, YWHAG, YWHAH, YWHAQ, YWHAZ, ZC3H15, ZC3H7A, ZC3HAV1, ZC4H2, ZCCHC3, ZFR, ZNF326, ZNF638, ZNF749, ZNF787, ZSWIM8
Column: media-2.xlsx-SARS-CoV-2-ChIRP_huh7_5-name
Caption: total of 163 (VeroE6) and 229 (Huh7.5) host factors bound to the SARS-CoV-2 vRNA (**Table S2**)

Genes (548): AASDHPPT, ABCE1, ABCF1, ACAA2, ACIN1, ACLY, ACTC1, ACTR2, ACTR3, ADAR, AGO2, AHCY, AHNAK, AHSA1, AIMP2, AKAP8, AKAP8L, AKR1A1, AKR1B1, AKR7L, ALDH1A1, ALDOC, ALYREF, ANP32B, ANXA1, ANXA11, ANXA4, ANXA5, ANXA6, ANXA7, API5, APOBEC3F, APOBEC3G, ARCN1, ARHGAP1, ARHGAP23, ARHGDIA, ARPC1B, ATP5F1A, ATXN10, ATXN2, ATXN2L, BAZ1A, BCLAF1, BDH2, BLVRA, BPNT1, BTF3, BUB3, BZW1, CACYBP, CAD, CAPG, CAPN1, CAPN2, CAPNS1, CAPRIN1, CAPZA2, CAPZB, CBR1, CCAR2, CCT2, CCT3, CCT4, CCT5, CCT6A, CCT7, CDC37, CDK2, CDK6, CDKN2AIP, CDV3, CELF1, CEP290, CHTOP, CIRBP, CKAP5, CLIC4, CLTC, CLUH, CNBP, COPA, CORO1B, CORO1C, CPNE3, CPSF3, CPSF6, CPSF7, CRIP2, CROCC, CRYZ, CSDE1, CSE1L, CSRP1, CTPS1, CTTN, DAP3, DARS1, DAZAP1, DBN1, DBNL, DDX1, DDX17, DDX39A, DDX39B, DDX3X, DDX3Y, DDX42, DDX5, DDX6, DHX15, DHX30, DHX36, DHX9, DIS3, DNMT1, DPYD, DPYSL3, DRG1, DSTN, DYNC1H1, EDC3, EDC4, EDF1, EEF1A1, EEF1A2, EEF1D, EEF1G, EFHD2, EFTUD2, EIF2A, EIF2S1, EIF3A, EIF3B, EIF3C, EIF3D, EIF3E, EIF3F, EIF3G, EIF3I, EIF3L, EIF3M, EIF4A1, EIF4A2, EIF4E, EIF4G1, EIF4H, EIF5, EIF5B, ELAVL1, EMD, ENO1, ENO3, EPRS1, ERAL1, ERH, ESD, EWSR1, EZR, FAM120A, FAM120C, FAM50A, FARSB, FASN, FBL, FEN1, FKBP4, FLII, FLNA, FLNB, FLNC, FMR1, FSCN1, FUBP1, FUBP3, FUS, FXR1, FXR2, FYTTD1, G3BP1, G3BP2, G6PD, GALK1, GARS1, GART, GCN1, GDI1, GDI2, GFPT1, GIPC1, GMPS, GNB2, GPI, GRB7, GRSF1, GSK3B, GSPT1, GSTP1, GTF2I, H1-2, H1-3, HAT1, HDGF, HDLBP, HKDC1, HNRNPA0, HNRNPA1, HNRNPC, HNRNPD, HNRNPDL, HNRNPH1, HNRNPH2, HNRNPH3, HNRNPL, HNRNPM, HNRNPR, HNRNPU, HNRNPUL1, HSD17B2, HSP90AB1, HSPA2, HSPA4, HSPA8, HSPB1, HSPH1, IGF2BP2, IGF2BP3, ILF3, INF2, IPO5, IPO7, IQGAP1, KARS1, KHDRBS1, KHSRP, KIF5B, KLC2, KPNA2, KPNB1, KRT15, KRT73, KTN1, LANCL1, LAP3, LARP1, LARP4, LARP4B, LASP1, LGALS1, LGALS3, LMNA, LONP1, LRBA, LRRC47, LRRC59, LSG1, LSM14A, LUC7L, LUC7L2, LUC7L3, MAGOH, MAP1B, MAPK1, MAPRE1, MAPRE3, MAT2A, MBNL1, MCM3, MCM5, MCM7, MDH1, METAP2, MICALL1, MIF, MKNK2, MOV10, MRPL37, MRPS30, MRPS5, MRPS7, MRPS9, MSH6, MSI2, MSN, MTHFD1, MTIF2, MTREX, MYADM, MYEF2, MYH10, MYH9, MYOF, NAA15, NANS, NAP1L1, NAP1L4, NAPA, NAPRT, NARS1, NCAPD2, NCBP3, NCOA5, NF2, NLE1, NMT1, NPEPPS, NPM1, NRAP, NSFL1C, NUCLEOLIN, NUDC, NUDT21, NUFIP2, NXF1, OLA1, OR5AK2, PA2G4, PABPC1, PABPC4, PABPN1, PAFAH1B1, PARP1, PCBP1, PCM1, PCNA, PCYT2, PDCD6IP, PDE12, PDIA6, PDS5A, PEG10, PELO, PFKP, PFN1, PGAM4, PGD, PHGDH, PHYHIPL, PLEC, PNN, POLDIP3, PPP1CA, PPP1CB, PPP1CC, PPP2R1A, PRDX6, PRKDC, PRMT1, PRPF19, PRPF40A, PRPF6, PRPF8, PRPS2, PSMC2, PSMD11, PSMD2, PSMD5, PSPC1, PTBP1, PTBP3, PTCD3, PUF60, PUM1, PUM2, PURA, PURB, PUS1, PYM1, QARS1, QKI, RACK1, RALY, RAN, RARS1, RAVER2, RBFOX2, RBM10, RBM12B, RBM15, RBM25, RBM26, RBM3, RBM39, RBM45, RBM47, RBM4B, RBM8A, RBMS1, RBMS2, RBPMS, RCC1, RCC2, RCOR2, RNF213, RNH1, RNMT, RO60, RPA1, RPL10A, RPL5, RPL8, RPLP0, RPS16, RPS23, RPS3, RPS3A, RPS4X, RPS5, RPS6, RPSA, RRBP1, RRM1, RTCA, RTCB, RTRAF, RUVBL2, S100A4, S100A6, SAFB, SAFB2, SARNP, SBDS, SCIN, SEPTIN10, SEPTIN11, SEPTIN2, SEPTIN7, SEPTIN9, SERBP1, SERPINH1, SF1, SF3A1, SF3B1, SF3B2, SF3B3, SFPQ, SHFL, SHMT1, SLTM, SMARCA5, SMC2, SMC4, SND1, SNRNP200, SNRNP70, SNRPA, SNRPB, SNRPD2, SNRPD3, SORBS3, SPATS2L, SPTAN1, SPTBN1, SQSTM1, SRBD1, SRP14, SRRM1, SRRM2, SRRT, SRSF1, SRSF12, SRSF2, SRSF3, SRSF4, SRSF5, SRSF6, SRSF7, SRSF9, SSB, SSRP1, ST13, STAT1, STAU1, STAU2, STIP1, STRAP, STRBP, SUGP2, SUGT1, SUPT16H, SYNCRIP, TAF15, TAGLN2, TBCB, TBCD, TBL2, TCP1, TES, TGM2, THRAP3, THUMPD1, TIA1, TIAL1, TKT, TLN1, TMEM209, TNPO1, TPI1, TPT1, TRA2A, TRA2B, TRIM25, TRIM28, TRIM56, TSLIG3B, TUBA1A, TUBA1C, TUBB6, TXNL1, U2AF2, UBA1, UBAP2L, UBR4, UGDH, UPF1, UPP1, USO1, USP14, VARS1, VCL, VCP, VIM, VTA1, WDR1, XPO1, XRCC5, XRCC6, XRN2, YBX3, YLPM1, YTHDC1, YTHDF2, YTHDF3, YWHAB, YWHAG, YWHAH, YWHAQ, YWHAZ, ZC3H4, ZC3H7A, ZC3HAV1, ZC3HAV1L, ZCCHC3, ZFR, ZNF326, ZNF385B, ZNF438, ZNF638
Column: media-2.xlsx-SARS-CoV-2-ChIRP_veroE6-name
Caption: total of 163 (VeroE6) and 229 (Huh7.5) host factors bound to the SARS-CoV-2 vRNA (**Table S2**)

Genes (539): AASDHPPT, ABCE1, ABCF1, ACAA2, ACIN1, ACLY, ACTC1, ACTR2, ACTR3, ADAR, AHCY, AHNAK, AHSA1, AIMP2, AKAP8, AKAP8L, AKR1A1, AKR1B1, AKR7L, ALDH1A1, ALDOC, ALYREF, ANP32B, ANXA1, ANXA11, ANXA4, ANXA5, ANXA6, ANXA7, API5, APOBEC3F, APOBEC3G, ARCN1, ARHGAP1, ARHGAP23, ARHGDIA, ARPC1B, ATP5F1A, ATXN10, ATXN2, ATXN2L, BAZ1A, BCLAF1, BDH2, BLVRA, BPNT1, BTF3, BUB3, BZW1, CACYBP, CAD, CAPG, CAPN1, CAPN2, CAPNS1, CAPRIN1, CAPZA2, CAPZB, CBR1, CCAR2, CCT2, CCT3, CCT4, CCT5, CCT6A, CCT7, CDC37, CDK2, CDK6, CDKN2AIP, CDV3, CELF1, CEP290, CHTOP, CIRBP, CKAP5, CLIC4, CLTC, CLUH, CNBP, COPA, CORO1B, CORO1C, CPNE3, CPSF3, CPSF6, CPSF7, CRIP2, CROCC, CRYZ, CSDE1, CSE1L, CSRP1, CTPS1, CTTN, DAP3, DARS1, DAZAP1, DBN1, DBNL, DDX1, DDX17, DDX39A, DDX39B, DDX3X, DDX3Y, DDX42, DDX5, DDX6, DHX15, DHX30, DHX36, DHX9, DIS3, DNMT1, DPYD, DPYSL3, DRG1, DSTN, DYNC1H1, EDC3, EDC4, EDF1, EEF1A1, EEF1A2, EEF1D, EEF1G, EFHD2, EFTUD2, EIF2A, EIF2S1, EIF3L, EIF3M, EIF4A1, EIF4A2, EIF4E, EIF4G1, EIF4H, EIF5, EIF5B, ELAVL1, EMD, ENO1, ENO3, EPRS1, ERAL1, ERH, ESD, EWSR1, EZR, FAM120A, FAM120C, FAM50A, FARSB, FASN, FBL, FEN1, FKBP4, FLII, FLNA, FLNB, FLNC, FMR1, FSCN1, FUBP1, FUBP3, FUS, FXR1, FXR2, FYTTD1, G3BP1, G3BP2, G6PD, GALK1, GARS1, GART, GCN1, GDI1, GDI2, GFPT1, GIPC1, GMPS, GNB2, GPI, GRB7, GRSF1, GSK3B, GSPT1, GSTP1, GTF2I, H1-2, H1-3, HAT1, HDGF, HDLBP, HKDC1, HNRNPA0, HNRNPA1, HNRNPC, HNRNPD, HNRNPDL, HNRNPH1, HNRNPH2, HNRNPH3, HNRNPL, HNRNPM, HNRNPR, HNRNPU, HNRNPUL1, HSD17B2, HSP90AB1, HSPA2, HSPA4, HSPA8, HSPB1, HSPH1, IGF2BP2, IGF2BP3, ILF3, INF2, IPO5, IPO7, IQGAP1, KARS1, KHDRBS1, KHSRP, KIF5B, KLC2, KPNA2, KPNB1, KRT15, KRT73, KTN1, LANCL1, LAP3, LARP1, LARP4, LARP4B, LASP1, LGALS1, LGALS3, LMNA, LONP1, LRBA, LRRC47, LRRC59, LSG1, LSM14A, LUC7L, LUC7L2, LUC7L3, MAGOH, MAP1B, MAPK1, MAPRE1, MAPRE3, MAT2A, MBNL1, MCM3, MCM5, MCM7, MDH1, METAP2, MICALL1, MIF, MKNK2, MOV10, MRPL37, MRPS30, MRPS5, MRPS7, MRPS9, MSH6, MSI2, MSN, MTHFD1, MTIF2, MTREX, MYADM, MYEF2, MYH10, MYH9, MYOF, NAA15, NANS, NAP1L1, NAP1L4, NAPA, NAPRT, NARS1, NCAPD2, NCBP3, NCOA5, NF2, NLE1, NMT1, NPEPPS, NPM1, NRAP, NSFL1C, NUCLEOLIN, NUDC, NUDT21, NUFIP2, NXF1, OLA1, OR5AK2, PA2G4, PABPC1, PABPC4, PABPN1, PAFAH1B1, PARP1, PCBP1, PCM1, PCNA, PCYT2, PDCD6IP, PDE12, PDIA6, PDS5A, PEG10, PELO, PFKP, PFN1, PGAM4, PGD, PHGDH, PHYHIPL, PLEC, PNN, POLDIP3, PPP1CA, PPP1CB, PPP1CC, PPP2R1A, PRDX6, PRKDC, PRMT1, PRPF19, PRPF40A, PRPF6, PRPF8, PRPS2, PSMC2, PSMD11, PSMD2, PSMD5, PSPC1, PTBP1, PTBP3, PTCD3, PUF60, PUM1, PUM2, PURA, PURB, PUS1, PYM1, QARS1, QKI, RACK1, RALY, RAN, RARS1, RAVER2, RBFOX2, RBM10, RBM12B, RBM15, RBM25, RBM26, RBM3, RBM39, RBM45, RBM47, RBM4B, RBM8A, RBMS1, RBMS2, RBPMS, RCC1, RCC2, RCOR2, RNF213, RNH1, RNMT, RO60, RPA1, RPL10A, RPL5, RPL8, RPLP0, RPS16, RPS23, RPS3, RPS3A, RPS4X, RPS5, RPS6, RPSA, RRBP1, RRM1, RTCA, RTCB, RTRAF, RUVBL2, S100A4, S100A6, SAFB, SAFB2, SARNP, SBDS, SCIN, SEPTIN10, SEPTIN11, SEPTIN2, SEPTIN7, SEPTIN9, SERBP1, SERPINH1, SF1, SF3A1, SF3B1, SF3B2, SF3B3, SFPQ, SHFL, SHMT1, SLTM, SMARCA5, SMC2, SMC4, SND1, SNRNP200, SNRNP70, SNRPA, SNRPB, SNRPD2, SNRPD3, SORBS3, SPATS2L, SPTAN1, SPTBN1, SQSTM1, SRBD1, SRP14, SRRM1, SRRM2, SRRT, SRSF1, SRSF12, SRSF2, SRSF3, SRSF4, SRSF5, SRSF6, SRSF7, SRSF9, SSB, SSRP1, ST13, STAT1, STAU1, STAU2, STIP1, STRAP, STRBP, SUGP2, SUGT1, SUPT16H, SYNCRIP, TAF15, TAGLN2, TBCB, TBCD, TBL2, TCP1, TES, TGM2, THRAP3, THUMPD1, TIA1, TIAL1, TKT, TLN1, TMEM209, TNPO1, TPI1, TPT1, TRA2A, TRA2B, TRIM25, TRIM28, TRIM56, TSLIG3B, TUBA1A, TUBA1C, TUBB6, TXNL1, U2AF2, UBA1, UBAP2L, UBR4, UGDH, UPF1, UPP1, USO1, USP14, VARS1, VCL, VCP, VIM, VTA1, WDR1, XPO1, XRCC5, XRCC6, XRN2, YBX3, YLPM1, YTHDC1, YTHDF2, YTHDF3, YWHAB, YWHAG, YWHAH, YWHAQ, YWHAZ, ZC3H4, ZC3H7A, ZC3HAV1, ZC3HAV1L, ZCCHC3, ZFR, ZNF326, ZNF385B, ZNF438, ZNF638
Column: media-2.xlsx-SARS-CoV-2-ChIRP_veroE6-gene
Caption: total of 163 (VeroE6) and 229 (Huh7.5) host factors bound to the SARS-CoV-2 vRNA (**Table S2**)

Genes (6): IGF2BP3, KHSRP, RALY, SAFB, TAF15, TRA2B
Column: nihpp-2020.10.06.327445.pdf-2-Unnamed_1

Genes (5): IGF2BP1, KHSRP, MATR3, PTBP1, RBMX
Column: nihpp-2020.10.06.327445.pdf-2-Unnamed_4

Genes (5): IGF2BP1, LSG1, MRM2, PTBP1, RBMX
Column: nihpp-2020.10.06.327445.pdf-2-SARS_Nucleocapsid

Genes (28): PSMA2, PSMA3, PSMA4, PSMA5, PSMA6, PSMB1, PSMB2, PSMB5, PSMB6, PSMC1, PSMC2, PSMC3, PSMC4, PSMC5, PSMC6, PSMD11, PSMD12, PSMD13, PSMD14, PSMD2, PSMD3, PSMD4, PSMD5, PSMD6, PSMD7, PSME1, PSME2, PSMG1
Column: nihpp-2020.10.06.327445.pdf-3-PSMB7

Genes (5): RPS12, RPS23, RPS25, RPS8, RPSA
Column: nihpp-2020.10.06.327445.pdf-4-RPS11

Genes (5): RPL18, RPL21, RPL28, RPL36, RPLP1
Column: nihpp-2020.10.06.327445.pdf-4-RPL35

Genes (9): DDX18, DDX20, DDX21, DDX23, DDX28, DDX42, DDX46, DDX47, DDX50
Column: nihpp-2020.10.06.327445.pdf-5-TBHCNBRNPH3

Genes (10): DDOST, OSTC, RPN1, RPN2, RRBP1, SEC61A1, SEC61B, SEC63, SRP72, STT3B
Column: nihpp-2020.10.06.327445.pdf-5-HDLBP

Genes (15): RPS13, RPS14, RPS15, RPS15A, RPS17, RPS18, RPS19, RPS2, RPS20, RPS21, RPS27A, RPS27L, RPS29, RPS4X, RPS6
Column: nihpp-2020.10.06.327445.pdf-5-RPS28

Genes (10): RPL10, RPL14, RPL17, RPL23, RPL24, RPL29, RPL3, RPL5, RPL7A, RPL8
Column: nihpp-2020.10.06.327445.pdf-5-Unnamed_2

Genes (19): CLTC, DDX17, DDX42, DDX5, DDX6, EIF3D, EIF4G1, HNRNPM, HNRNPU, ILF2, ILF3, KHSRP, NUDC, PELO, RBMS1, RPL28, RPS11, RPS28, TBCB
Column: nihpp-2020.10.06.327445.pdf-6-Unnamed_1

Genes (10): BZW1, HDGF, HMGB1, MRM2, PTBP1, PUS1, RBM4, SARNP, SND1, ZCCHC3
Column: nihpp-2020.10.06.327445.pdf-6-Unnamed_2

Genes (10): IGF2BP3, MSI1, PURA, RAB10, RAB1B, RAB2A, RAB7A, RBM47, SYNCRIP, YBX1
Column: nihpp-2020.10.06.327445.pdf-6-FUS

Genes (11): ARF4, COPB2, GDI2, KHDRBS1, MAP4, MAPK1, PA2G4, QKI, RBMX, TARDBP, YBX3
Column: nihpp-2020.10.06.327445.pdf-6-FXR1

Genes (5): AASDHPPT, CORO1B, HNRNPH3, HNRNPR, SEPTIN2
Column: nihpp-2020.10.06.327445.pdf-6-Unnamed_4

Genes (19): CAPZA1, CAPZB, CLTC, CNBP, COASY, CPSF1, CPSF4, DTYMK, HARS2, HNRNPK, HNRNPU, MATR3, NHERF1, NUDT21, PPA1, RTCB, SEPTIN7, SRSF7, TUBB6
Column: nihpp-2020.10.06.327445.pdf-6-Unnamed_5

Genes (10): ACTN4, CFL1, ELAVL1, HNRNPL, MAPRE1, MVD, MVK, NUDC, PDLIM1, TXN
Column: nihpp-2020.10.06.327445.pdf-6-Unnamed_6

Genes (5): CNN3, CPSF7, CSTF3, DDX39B, G3BP1
Column: nihpp-2020.10.06.327445.pdf-6-Unnamed_7

Genes (8): CACYBP, CAND1, CNOT1, CSTF2, DHX9, G3BP2, PSMB5, ZC3H15
Column: nihpp-2020.10.06.327445.pdf-6-Unnamed_8

Genes (18): ACTA1, CRIP2, DMD, DRG1, FUBP3, HAT1, JAGN1, PGM1, PRPF19, RACK1, RBM47, RPS12, RPS17, RPS26, RPS27A, RPS3, SURF4, ZNF638
Column: nihpp-2020.10.06.327445.pdf-6-Unnamed_11

Genes (9): ACLY, FASN, NME2, PSAT1, RAN, RANBP1, RPL13, RPL15, RPL24
Column: nihpp-2020.10.06.327445.pdf-6-Unnamed_13

Genes (12): APEX1, EEF1A1, EIF2S1, EIF2S3, EIF3B, EIF3I, EIF4A1, EIF4A3, EIF4B, EIF4H, FEN1, GFPT1
Column: nihpp-2020.10.06.327445.pdf-6-Unnamed_14

Genes (25): ADSL, CAPZB, CLTC, CNBP, CNOT1, DAZAP1, DDX5, ELAVL1, EWSR1, HAT1, HNRNPA2B1, HNRNPM, HNRNPU, HSPA4, MATR3, NUDC, PCBP2, PPA1, RANBP1, RBM47, SRSF10, TARDBP, TKT, TRIM28, ZC3H15
Column: nihpp-2020.10.06.327445.pdf-6-Unnamed_16

Paper: PMC7553159 (part 1 of 2)
